Paper: PMC9027908
Gene lists read by software from the paper's tables and supplementary files (Rummagene). Names were converted to human gene symbols, whatever the organism studied; row order is not kept.

Column: genes-13-00665.nxml--Gene_Ensembl_ID
Caption: of predicted miR-132-3p target genes in the TGFβ signalling pathway can be seen in **Table 3**  List of miR-132-3p target genes in the TGFβ signalling pathway returned from DIANA miRPath v.3. MicroT-CDS score is the miRNA target prediction algorithm score where values closer to 1 are highly predicted. Experimental support refers to whether the predicted target has been supported by experimental evidence, such as Western blot or luciferase assayENSG00000067900ENSG00000175387ENSG00000163083ENSG00000120693ENSG00000137801ENSG00000112175ENSG00000147883ENSG00000115170ENSG00000113558ENSG00000114739ENSG00000039319ENSG00000011465ENSG00000141646ENSG00000133740ENSG00000198742ENSG00000157077ENSG00000113658ENSG00000156466ENSG00000102882ENSG00000198176ENSG00000185591ENSG00000125965ENSG00000092969ENSG00000100393ENSG00000104695ENSG00000107779ENSG00000049323ENSG00000100030ENSG00000137713ENSG00000204217ENSG00000108443
Genes (31): ACVR1, ACVR2B, BMP5, BMPR1A, BMPR2, CDKN2B, DCN, E2F5, EP300, GDF5, GDF6, INHBB, LTBP1, MAPK1, MAPK3, PPP2CB, PPP2R1B, ROCK1, RPS6KB1, SKP1, SMAD2, SMAD4, SMAD5, SMAD9, SMURF1, SP1, TFDP1, TGFB2, THBS1, ZFYVE16, ZFYVE9
